Paper: PMC8331230
Source: Rummagene, which extracts columns of genes from supplementary tables. Genes are given as human symbols even where the study used another organism, and not in the table's order.

Column: rsob.210124.nxml-Table_2-Unnamed_0
Caption: Genome Atlas (TCGA) reveals that H1 variants are misexpressed in a variety of cancers (**table 2**)  A summary of mutations and expression levels of H1s in diseasetotalH1.0H1.1H1.2H1.3H1.4H1.5H1.6 (testis-specific)H1.7 (testis-specific)H1.8 (oocyte-specific)H1.9 (testis-specific)H1.10
Genes (7): H1-0, H1-1, H1-10, H1-2, H1-3, H1-4, H1-5
